Paper: PMC9886283 (part 187 of 238)
Gene lists read by software from the paper's tables and supplementary files (Rummagene). Names were converted to human gene symbols, whatever the organism studied; row order is not kept.

Column: Table1.XLSX-target_module_dn_symbol-Unnamed_144
Caption: Click here for additional data file
Genes (2427): A2M A4GALT AACS AAGAB AAK1 AAMDC AARS1 AASDHPPT AATF ABCB6 ABCB7 ABCC2 ABCC9 ABCD2 ABCE1 ABCG4 ABHD10 ABHD17A ABHD8 ABI3BP ABLIM1 ABT1 ACAA2 ACACA ACAT1 ACAT2 ACBD3 ACD ACE ACLY ACOT13 ACSL6 ACTB ACTMAP ACTR2 ACTR3 ACTR5 ACTR6 ACTR8 ACVRL1 ADA2 ADAM10 ADAM30 ADAMDEC1 ADAMTS9 ADAMTSL2 ADCK2 ADCY7 ADGRB1 ADGRB2 ADGRL4 ADH5 ADO ADRB1 AFG3L2 AGFG1 AGFG2 AGO4 AHSA1 AIMP1 AIMP2 AJAP1 AK2 AKAP5 AKR1B1 AKR1B10 AKR1C1 AKR1C2 AKR1C3 AKR7A2 AKT1 ALCAM ALDH18A1 ALDH3B1 ALDH3B2 ALDH6A1 ALDH7A1 ALG3 ALG5 ALKBH1 ALOXE3 AMBRA1 AMD1 AMIGO2 AMOT AMOTL2 AMPD1 AMPH ANAPC1 ANAPC10 ANAPC5 ANGPTL7 ANKEF1 ANKHD1 ANKMY1 ANKMY2 ANKRA2 ANKRD6 ANOS1 ANP32B ANP32E ANXA1 ANXA2 ANXA3 ANXA4 ANXA5 ANXA6 ANXA7 AOAH AP1G2 APBB3 APEX1 API5 APIP APLNR APOBR APOC1 APOL3 APP APPL2 AQP3 AQP7 ARAP1 ARAP2 ARCN1 ARF3 ARFGAP2 ARFIP1 ARFIP2 ARG2 ARHGAP1 ARHGAP25 ARHGAP4 ARHGDIG ARHGEF11 ARHGEF15 ARHGEF2 ARHGEF28 ARID4B ARL14 ARL6IP1 ARL6IP4 ARMCX4 ARMCX6 ARNT2 ARPC4 ARPC5 ARPC5L ARPP19 ARSA ART4 ASB6 ASB7 ASCC1 ASF1B ASH2L ASPM ASPSCR1 ASRGL1 ASS1 ASXL2 ATAD2 ATAD2B ATAD3A ATAD5 ATF1 ATF5 ATF6 ATG101 ATG13 ATG2A ATG7 ATMIN ATP10A ATP1A1 ATP1A3 ATP2A3 ATP2B3 ATP2C1 ATP5F1C ATP5F1E ATP5IF1 ATP5MC1 ATP5MC2 ATP5MC3 ATP5ME ATP5MF ATP5MG ATP5PB ATP5PF ATP6AP1 ATP6V0B ATP6V0E1 ATP6V1C1 ATP6V1D ATP7B ATPAF2 ATXN10 AURKB AVPR1A AZGP1 B2M B3GAT1 B3GAT3 B3GNT3 B4GAT1 BAALC BAAT BABAM1 BACE2 BACH2 BAG2 BAG4 BAIAP3 BAP1 BARD1 BASP1 BATF3 BAZ1A BAZ2A BBS7 BCAT2 BCKDHB BCL2L11 BCL3 BCS1L BDH2 BECN1 BEND5 BET1 BET1L BEX1 BHMT2 BICDL1 BIN2 BIN3 BIRC2 BIRC5 BLCAP BLK BLMH BLTP1 BLVRA BMAL2 BMPR2 BNC1 BOP1 BPNT2 BPTF BRAF BRD4 BRD9 BRF1 BRINP1 BRINP3 BRIX1 BRMS1 BRSK2 BRWD1 BSPRY BST2 BUB1 BUB1B BUB3 BUD23 BZW1 C11orf58 C12orf43 C14orf132 C1D C1GALT1 C1QBP C1orf159 C21orf91 C2CD3 C2orf68 C2orf72 C3orf18 C5orf15 C6 CA5B CAB39L CABP1 CACFD1 CACNA1I CACTIN CACYBP CAD CADM3 CALCOCO1 CALCRL CALHM2 CALML5 CAMK1D CAMK2N1 CAMP CANT1 CAP1 CAPN11 CAPZA1 CAPZA2 CARD9 CARHSP1 CARM1 CASC3 CASP10 CASQ1 CAST CAT CBLL1 CBS CBX5 CBX7 CBX8 CC2D1A CCDC186 CCDC28B CCDC69 CCDC81 CCDC85B CCDC9 CCDC92 CCL16 CCL8 CCN1 CCNA2 CCNB2 CCNG1 CCNH CCR4 CCT5 CCT7 CCT8 CD14 CD151 CD2 CD27 CD320 CD79A CD81 CDC123 CDC20 CDC25A CDC25B CDC25C CDC40 CDC42 CDC42BPA CDC42BPB CDCA3 CDCA4 CDCA8 CDCP1 CDH15 CDH2 CDH20 CDH9 CDIP1 CDK1 CDK17 CDK2AP2 CDK5 CDKL3 CDKN2AIP CDKN2C CDKN3 CDO1 CDR2 CDT1 CEBPB CEBPD CELF2 CELSR2 CELSR3 CEMIP2 CENPF CENPN CEP104 CEP152 CEP162 CEP55 CEP68 CEP70 CETP CFAP410 CFAP44 CFAP45 CGGBP1 CH25H CHD1 CHD9 CHERP CHKB CHL1 CHMP4A CHPT1 CHSY1 CIAPIN1 CIB1 CIC CIDEA CKAP2 CKAP4 CKAP5 CLCA4 CLDN18 CLEC10A CLEC11A CLEC5A CLGN CLIC4 CLINT1 CLK4 CLP1 CLPP CLSTN1 CLSTN2 CLTA CLTB CLTC CLTCL1 CMC2 CMPK1 CNDP2 CNIH1 CNIH3 CNN3 CNNM1 CNNM4 CNOT7 CNOT9 CNR2 CNTN2 COA1 COA3 COASY COBLL1 COG2 COG4 COL17A1 COL18A1 COL21A1 COL4A1 COL5A2 COL5A3 COL8A2 COLQ COMMD4 COMT COPB1 COPB2 COPS8 COQ2 CORIN CORO2A COTL1 COX4I1 COX6A1 COX6B1 COX8A CPE CPNE1 CPPED1 CPTP CRABP2 CRCT1 CREB3L2 CREBL2 CREBZF CREG1 CRELD2 CRMP1 CROT CRTC1 CRY1 CRYBG2 CSE1L CSF1 CSK CSNK1A1 CSPG4 CSRNP3 CSRP1 CST3 CSTB CSTF1 CSTF2 CTDNEP1 CTDSP2 CTF1 CTNNA1 CTNNBIP1 CTNND1 CTNND2 CTPS1 CTR9 CTSB CTSC CTSL CTSO CUEDC1 CUL1 CUL3 CUL7 CUL9 CUTC CUX2 CWH43 CXADR CXCL3 CXCL9 CXXC1 CYB5R3 CYBA CYBC1 CYC1 CYCS CYFIP2 CYP27A1 CYP51A1 CYP7B1 CYTIP CZIB DAD1 DAG1 DAPP1 DBF4 DBN1 DCAF16 DCK DCLK2 DCLRE1B DCP2 DCPS DCTN3 DCTPP1 DCUN1D2 DCXR DDIT3 DDIT4 DDT DDX11 DDX39A DDX41 DDX46 DECR2 DENND1B DENND4C DENND5B DENND6B DENR DEPP1 DERA DEXI DGCR2 DHCR7 DHRS1 DHRS3 DHRS7B DHRS9 DHX16 DHX34 DHX35 DIAPH1 DIPK2B DIRAS3 DIS3 DKK1 DLC1 DLEC1 DLG2 DLG3 DLGAP1 DLGAP5 DMAC2 DMAC2L DNAH6 DNAI2 DNAI4 DNAJA2 DNAJA3 DNAJB1 DNAJB5 DNAJC11 DNAJC8 DNAJC9 DNASE1 DNM1L DNMT3A DNMT3B DOK3 DPH5 DPYSL2 DRAP1 DRC11 DRC4 DRG1 DSC1 DSC3 DSTN DSTYK DTWD1 DTX2 DTYMK DUS1L DUS2 DUS4L DUSP10 DUSP12 DUSP2 DUSP4 DVL1 DYNC1H1 DYNLRB1 DYRK1B DYRK2 E2F3 EAPP EBP ECI1 ECI2 EDA EDEM1 EDEM2 EDF1 EDN1 EDNRA EED EEF1A1 EEF1D EEF1E1 EFCAB11 EFCAB14 EFHD2 EFR3B EGR2 EHHADH EIF1 EIF1AX EIF1B EIF2B1 EIF3B EIF3F EIF3I EIF3M EIF4ENIF1 EIF4G2 EIF5 ELAVL1 ELF1 ELK1 ELK3 ELK4 ELMO1 ELOA ELOVL1 ELSPBP1 EMC6 EMC9 EML3 ENO1 ENOX1 ENTPD1 ENTREP1 EPAS1 EPB41L2 EPHB6 EPM2A EPPK1 ERAP1 ERBB4 ERG28 ERICH1 ERLIN1 ERMAP ERO1A ERP29 ESD ESRP1 ETF1 ETNK2 ETS2 EVL EWSR1 EXO1 EXOC5 EXOSC2 EXOSC7 EXOSC9 EXT1 F12 FABP3 FABP4 FABP5 FAHD2A FAM107A FAM111A FAM120A FAM131A FAM131B FAM13A FAM32A FAM53B FAN1 FANCC FANCI FAP FARP1 FASN FASTKD1 FAT1 FAT2 FBL FBLN2 FBP1 FBXL18 FBXO2 FBXO5 FBXW2 FCN1 FEM1B FEN1 FEZ2 FEZF2 FGD6 FGF12 FGFR2 FGL2 FGR FHL2 FIBP FILIP1L FIRRM FIS1 FKBP15 FKBP1A FKBP4 FKTN FLCN FLNC FLOT1 FLT1 FLT3LG FMO4 FMOD FNTA FOLR3 FOXC2 FOXF1 FOXI1 FOXO1 FPR1 FRAT2 FRG1 FTSJ1 FUCA1 FUS FUT1 FUT6 FXYD7 FZD5 FZD9 G3BP1 G6PC3 GAA GABPA GABRD GABRG3 GAD1 GAGE1 GAL3ST1 GALE GALK1 GALNS GALNT12 GAN GAS6 GATAD2A GATD3 GBP1 GBP2 GBX2 GCK GCKR GCN1 GDE1 GDPD2 GET1 GET3 GFOD1 GFUS GGA2 GGCX GGNBP2 GGT1 GGT5 GHITM GID4 GID8 GIMAP6 GIN1 GINS1 GINS2 GJA1 GJA4 GJA5 GJC1 GLCE GLOD4 GLS2 GLT8D1 GLT8D2 GLUD2 GMCL1 GMFB GMIP GMNN GMPPA GNA11 GNA15 GNAI2 GNB1 GNB2 GNE GNG12 GNG5 GNL3 GOLGA3 GOLGA4 GOLPH3 GON4L GPATCH2L GPD1 GPI GPLD1 GPR161 GPR171 GPR176 GPR19 GPR22 GPR3 GPR37L1 GPR63 GPR85 GPR87 GPRIN2 GRAP GRB7 GRM5 GRSF1 GRWD1 GSE1 GSTA1 GSTO1 GSTP1 GTF2A2 GTF2E1 GTF3C5 GTPBP3 GTPBP8 GTSE1 GYG2 H1-0 H2BC12 H2BC21 H2BC5 HACD3 HADH HAND2 HARS1 HAS2 HAUS4 HBP1 HDAC2 HDAC6 HDAC7 HDDC2 HDGF HEATR1 HECA HEG1 HELLS HGD HGF HIBCH HIC1 HIGD2A HILPDA HINFP HINT1 HIPK2 HJURP HLA-DOB HLTF HMGB2 HMGCS1 HMGN1 HMGN2 HMGN3 HMOX1 HNMT HNRNPA1 HNRNPAB HNRNPD HNRNPF HNRNPH3 HNRNPM HOMER3 HOOK2 HOXA10 HOXA2 HOXA4 HOXB5 HOXB9 HOXC11 HOXC6 HOXD10 HOXD9 HPCA HPF1 HPS4 HR HSBP1 HSD17B10 HSD17B12 HSD17B7 HSD17B8 HSDL2 HSP90AA1 HSPA1A HSPA4L HSPA8 HSPA9 HSPB6 HSPB8 HSPD1 HSPG2 HTATSF1 HTRA1 HUWE1 HYI IARS1 IARS2 IBTK ICA1 ICAM3 ID1 IDH2 IDUA IFIH1 IFIT2 IFITM1 IFNAR1 IFNGR1 IFRD2 IFT140 IFT22 IFT25 IGF2BP2 IGF2R IGFBP4 IGHMBP2 IK IKBKG IL10 IL12RB2 IL17RB IL1B IL36G IL36RN ILK IMP3 IMPACT INHBA INO80B INPP1 INPP5J INSIG1 INSL3 INSM1 INTS1 INTS7 IQSEC1 IRAK1 IRF7 IRF9 IRX4 ISYNA1 ITGA1 ITGA4 ITGAE ITGAM ITGAX ITGB3 ITGB3BP ITGB8 ITPKC ITPR2 ITPR3 IVD JADE1 JADE2 JAM2 JHY JUN KANK2 KARS1 KATNBL1 KBTBD4 KCNA5 KCNC1 KCNH2 KCNIP1 KCNJ10 KCNJ2 KCNJ3 KCNJ8 KCNK15 KCNMB1 KCNN3 KCNV1 KCTD13 KCTD14 KCTD17 KDELR2 KDELR3 KDM3B KDM8 KDSR KEAP1 KERA KHNYN KIAA0232 KIAA1549L KIF11 KIF18A KIF18B KIF1A KIF20A KIF20B KIF23 KIF2C KIF4A KIF5A KIFAP3 KIFC1 KIRREL1 KL KLF3 KLF5 KLF8 KLHDC2 KLHL25 KLHL3 KLHL4 KLK1 KLK12 KLK7 KLRF1 KMT2B KMT5A KNL1 KPNA2 KPNA3 KRCC1 KREMEN2 KRT16 KRT37 KRT6A KRT7 KRT8 KRT9 LAD1 LAMA5 LAMB2 LAMTOR2 LAMTOR3 LANCL1 LAPTM5 LARP4B LARS2 LATS1 LCAT LCK LDAH LDB3 LDHB LETMD1 LIFR LIG1 LILRB2 LILRB4 LIMCH1 LIMS1 LIMS2 LINS1 LLGL1 LMAN1 LMBR1L LMF1 LMF2 LMNB1 LMNB2 LMOD1 LMTK2 LPAR2 LPCAT3 LPGAT1 LPP LRIF1 LRIG1 LRIG2 LRP10 LRP12 LRP2 LRP2BP LRPAP1 LRRC17 LRRC23 LRRC41 LRRC42 LRRC49 LRRC59 LRRC61 LRRTM4 LSAMP LSM1 LSM3 LSM4 LSM5 LSM6 LSP1 LSS LTBP2 LUC7L3 LUZP2 LY75 LYPLA1 LYPLA2 MACF1 MACO1 MACROD1 MAD2L1 MAD2L1BP MAGEL2 MAK16 MALT1 MAML1 MAN2B1 MAN2B2 MAN2C1 MANEA MAP1A MAP1LC3B MAP2 MAP2K2 MAP2K3 MAP2K6 MAP2K7 MAP3K11 MAP3K3 MAP3K4 MAP3K7CL MAP4 MAPK10 MAPK8IP1 MAPK8IP2 MAPRE3 MARCKSL1 MARK1 MATN1 MAU2 MAX MBD1 MBD2 MBD4 MBOAT2 MC4R MCAM MCAT MCM2 MCM4 MCOLN3 MCRS1 MCTS1 MDH1 MDH2 ME2 MECP2 MECR MED1 MED14 MED16 MED24 MED25 MED28 MEPCE MERTK METTL1 METTL16 METTL5 MFHAS1 MFNG MFSD1 MGA MGAT1 MGAT2 MGAT4C MGLL MGMT MGST2 MIA3 MICAL2 MICALL1 MID1IP1 MIEF1 MIF MINPP1 MIS12 MIS18A MIS18BP1 MKRN2 MLC1 MLEC MLX MMP14 MMRN2 MNX1 MOB1A MOCS1 MOGS MORC3 MORF4L2 MOSPD3 MPDU1 MPDZ MPPE1 MPRIP MPZL1 MRFAP1L1 MRM1 MRM3 MRPL12 MRPL16 MRPL17 MRPL18 MRPL19 MRPL3 MRPL33 MRPL49 MRPS10 MRPS11 MRPS12 MRPS15 MRPS16 MRPS2 MRPS22 MRPS27 MRPS30 MRPS31 MRPS34 MRPS7 MS4A4A MSH3 MSH6 MSL1 MSR1 MT1F MTCH2 MTDH MTF2 MTHFD1 MTHFD2 MTHFS MTIF2 MTM1 MTMR2 MTRR MTSS2 MTX2 MUL1 MUS81 MVD MXD1 MYC MYCBP MYCBP2 MYCT1 MYH9 MYL12A MYL12B MYLK MYLK3 MYO16 MYO19 MYO1C MYOC MYOF NAA15 NAA16 NAAA NAB2 NABP1 NABP2 NALF2 NAMPT NARF NASP NBAS NBEAL2 NCAPD3 NCAPG2 NCBP1 NCDN NCF4 NCKAP1 NCOA4 NCR3 NDN NDRG3 NDST3 NDUFA3 NDUFAF3 NDUFB1 NDUFB2 NDUFB6 NDUFC1 NDUFS4 NDUFS6 NEB NEDD4 NEIL3 NEK11 NEK7 NEK9 NELFB NELFCD NENF NET1 NETO2 NEUROD2 NFE2 NFE2L1 NFX1 NHP2 NINJ1 NIPA2 NIPBL NIPSNAP1 NIT1 NIT2 NKRF NME4 NMT1 NOC3L NOC4L NOD1 NOL11 NOL6 NOP14 NOP2 NOP53 NOP56 NOTCH2 NOTCH4 NOVA2 NPEPL1 NPEPPS NPHP4 NPM1 NPTX1 NR1D2 NR2C2 NR2E1 NR2F2 NRDC NREP NRG2 NRIP1 NRP2 NRXN2 NSD2 NSMCE4A NT5DC2 NTAN1 NTHL1 NUAK1 NUCB2 NUDCD3 NUDT1 NUDT9 NUP37 NUP62 NUSAP1 NXPH3 NXT1 NYNRIN OAS2 OAZ1 OAZ2 ODC1 OGG1 OIP5 OMD ORC2 ORC5 ORC6 OSBP OSBPL10 OSGEPL1 OXA1L OXSR1 P2RX1 P3H4 P4HA2 PABPC1 PACC1 PACS1 PAFAH1B3 PAN2 PANX1 PAPOLA PAPPA PAPSS1 PAPSS2 PARL PARP1 PARP2 PATZ1 PAWR PCBD1 PCBP4 PCDH7 PCGF3 PCIF1 PCK2 PCLAF PCMT1 PCMTD2 PCNA PCNX4 PCYOX1L PDCD4 PDCD6IP PDE1B PDE6D PDE7B PDE9A PDIA2 PDIA3 PDIA4 PDLIM2 PDLIM4 PDPR PDS5A PDSS1 PDSS2 PDZD2 PEBP1 PEF1 PEG3 PELO PEMT PER1 PER2 PERP PES1 PEX2 PEX26 PFDN2 PFDN6 PFKP PGAM1 PGM5 PGPEP1 PGS1 PHF10 PHF2 PHF24 PHGDH PHTF2 PI4KA PIAS2 PICK1 PIGO PIGP PIK3C2G PIK3CA PIK3R3 PIK3R5 PIM1 PIN1 PIN4 PIP4K2A PITPNM1 PJA2 PKM PKMYT1 PKN1 PKNOX2 PLA2G15 PLA2G4A PLA2G4C PLA2R1 PLAAT1 PLCXD1 PLD3 PLEC PLEK PLEKHA5 PLEKHG3 PLEKHG6 PLEKHH3 PLEKHM1 PLEKHM2 PLEKHO1 PLIN2 PLK1 PLOD2 PLPBP PLPP1 PLTP PMEPA1 PML PMM2 PMPCA PMPCB PNISR PNMA1 PNO1 PNP PNPO POFUT1 POGLUT2 POGZ POLD3 POLDIP2 POLE POLE2 POLE3 POLI POLQ POLR2A POLR2B POLR2G POLR2I POLR2K POLR3D POLR3K POMP POP1 POP4 POP5 POT1 POU2F1 POU6F1 PPA2 PPARA PPAT PPID PPIF PPM1F PPP1CA PPP1R15A PPP1R9A PPP2R1A PPP2R2A PPP2R3A PPP2R3C PPP2R5E PPP3CB PPP3CC PPP4C PPP6C PPP6R2 PPP6R3 PPWD1 PRAF2 PRAMEF10 PRCC PRCP PRDM13 PRDM5 PRDX3 PRDX4 PRELID3A PRELP PRIM2 PRKAG1 PRKAR2A PRKCG PRKG1 PRKX PRMT1 PRMT5 PROS1 PROZ PRPF4 PRPSAP2 PRR13 PRR3 PRR36 PRR7 PRRC1 PRRC2B PRRX2 PRSS16 PRSS53 PSEN2 PSKH1 PSMA3 PSMA4 PSMB2 PSMB4 PSMB5 PSMB6 PSMC2 PSMC4 PSMD12 PSMD14 PSMD2 PSMD3 PSMD4 PSMD8 PSME1 PSME2 PSME3 PSMG1 PSMG2 PTBP1 PTCD1 PTDSS1 PTEN PTGES2 PTGES3 PTGS1 PTPA PTPN1 PTPN12 PTPN14 PTPRA PTPRC PTPRF PTPRH PTPRK PTPRM PTPRN PTPRU PTTG1 PUM1 PUM3 PUS7 PWP1 PWP2 PYCR1 PYGM QDPR QSOX1 RAB11A RAB1B RAB23 RAB32 RAB36 RAB38 RAB5A RAB5IF RAB9A RACGAP1 RACK1 RAD1 RAD54L RAD54L2 RAE1 RAF1 RALA RALB RALGAPA1 RALGPS1 RALY RAN RANBP2 RANBP6 RAPGEF5 RARRES1 RASAL2 RASGRP2 RB1 RBBP7 RBFA RBFOX2 RBKS RBM10 RBM15 RBM19 RBM22 RBM23 RBM34 RBM38 RBM42 RBM6 RBMX RBMX2 RCC1L RCN1 RCN2 RDH14 RELA RER1 RETREG3 REXO4 RFC2 RFC5 RFNG RFX3 RGCC RGP1 RGS16 RHBDD3 RHBG RHCE RHOA RIBC2 RIN3 RING1 RIOK3 RIPK1 RIPOR1 RLIG1 RMDN1 RMI1 RMND5B RNASEH2A RNASEL RND3 RNF11 RNF144A RNF170 RNF44 RNFT2 RNGTT RNMT RNPS1 ROGDI ROM1 ROR2 RPA1 RPA3 RPGR RPH3A RPH3AL RPIA RPL10A RPL11 RPL12 RPL13A RPL14 RPL15 RPL17 RPL18 RPL19 RPL22 RPL24 RPL27 RPL28 RPL31 RPL32 RPL34 RPL35A RPL36 RPL38 RPL4 RPL6 RPL8 RPLP0 RPLP1 RPP40 RPRD2 RPRM RPS12 RPS13 RPS14 RPS15A RPS19 RPS20 RPS23 RPS27 RPS29 RPS3A RPS4X RPS4Y1 RPS6 RPS6KA6 RPS8 RPSA RRAD RRAGA RRAGD RRP1B RRP7A RSAD1 RSL24D1 RTRAF RUFY1 RUNDC3A RUNX1 RUVBL1 RUVBL2 RWDD1 RXRA RXRB S100A5 S100A6 S100PBP S1PR1 SACS SAE1 SAMD4A SAR1A SASH1 SAT1 SBNO1 SBNO2 SC5D SCARB2 SCARF1 SCGN SCN3B SCN4A SCNN1D SCP2 SCRN1 SCYL3 SDC1 SDF2 SDF2L1 SDHB SEC11A SEC24C SEC31A SEC61A1 SEC61G SECISBP2L SEH1L SELENBP1 SELPLG SEMA3G SEMA4G SERBP1 SERF2 SERINC3 SERPINA7 SERPINB7 SERPINE2 SERTAD3 SETD1B SETD5 SEZ6L SF3A1 SF3A2 SF3B3 SF3B5 SFPQ SFSWAP SFXN3 SGCB SGCE SGPL1 SGSH SH2B2 SH2D3A SH3BP2 SH3BP5 SH3GL1 SH3GLB2 SHCBP1 SHISAL1 SHLD2 SHMT1 SIDT1 SIGIRR SIGLEC7 SIGLEC8 SIK1 SIK3 SIVA1 SIX1 SIX2 SKP1 SLC11A1 SLC12A5 SLC12A6 SLC12A7 SLC15A1 SLC16A1 SLC16A10 SLC16A2 SLC16A3 SLC16A5 SLC17A9 SLC1A6 SLC20A1 SLC22A3 SLC25A11 SLC25A22 SLC25A37 SLC25A38 SLC25A44 SLC25A46 SLC25A5 SLC25A6 SLC2A11 SLC2A4RG SLC30A9 SLC35A2 SLC35B1 SLC35E2B SLC35E3 SLC35F6 SLC37A4 SLC38A6 SLC3A2 SLC41A3 SLC44A1 SLC4A4 SLC52A1 SLC66A2 SLC67A1 SLC6A1 SLC6A16 SLC6A8 SLC7A1 SLC7A7 SLC9A2 SLC9A5 SLC9A7 SLC9D1 SLCO1A2 SLCO4C1 SLIRP SLK SMAP1 SMARCA1 SMARCC1 SMARCD1 SMARCD2 SMARCD3 SMARCE1 SMC1A SMC4 SMG5 SMPD3 SMPDL3A SMPDL3B SNAPC1 SNAPC3 SNAPC5 SNF8 SNPH SNRNP25 SNRNP40 SNRPA SNRPA1 SNRPB2 SNRPD1 SNRPE SNRPN SNUPN SNW1 SNX17 SNX24 SNX6 SNX7 SOCS1 SOD1 SON SORBS3 SORL1 SOS1 SOX17 SP100 SP3 SPAG4 SPARCL1 SPART SPATA20 SPATA2L SPEG SPHK1 SPIDR SPOCK3 SPOP SPOUT1 SPRY2 SPSB1 SPTB SPTLC2 SQLE SRD5A1 SREBF2 SRGAP3 SRGN SRP72 SRPRB SRPX2 SRRT SRSF11 SRSF3 SRSF5 SRSF6 SSB SSBP1 SSH3 SSNA1 SSPN SSR1 SSR2 SSR3 SSRP1 SSX7 ST14 ST18 ST8SIA1 ST8SIA3 STAC STAP1 STARD13 STARD3 STARD5 STARD7 STAT3 STIL STK17A STK24 STK3 STON1 STUB1 STX1A STX4 STXBP2 STXBP5L SUCLA2 SULT1A2 SUOX SUPT7L SUPV3L1 SURF2 SUV39H2 SYNDIG1 SYNE1 SYNPO SYNRG SYT1 SYT13 SYT5 SZT2 TACC1 TACC3 TACO1 TAF5 TAF6 TAF6L TARS1 TAS2R16 TASOR TASOR2 TATDN2 TAX1BP3 TBC1D1 TBC1D5 TBCA TBCD TBK1 TBL1X TBL2 TBP TBPL1 TBX6 TCAF1 TCEAL4 TCERG1 TCF21 TCF7L1 TCN1 TCN2 TCTN3 TDG TDRKH TEF TELO2 TENT4A TEP1 TERF2 TES TESK1 TET3 TEX264 TEX30 TF TFAP2A TFAP4 TFB2M TFDP1 TFF3 TFG TFPI2 TGFBR2 THAP12 THBS4 THNSL2 THOC6 THOC7 THRA THTPA TIA1 TICAM1 TIE1 TIMELESS TIMM10 TIMM13 TIMM9 TIMP1 TIMP2 TIMP4 TIPRL TJAP1 TKFC TLCD3A TLE2 TLE3 TLK2 TLL2 TLN1 TLR4 TLR7 TLR8 TM4SF1 TM9SF3 TMCO1 TMED1 TMED10 TMED3 TMEM126B TMEM131L TMEM134 TMEM168 TMEM185B TMEM204 TMEM214 TMEM222 TMEM223 TMEM267 TMEM35A TMEM38B TMEM47 TMEM50A TMEM59L TMEM8B TMEM97 TMLHE TMOD3 TMPO TMSB10 TMT1A TMX2 TNC TNFAIP6 TNFRSF10B TNFRSF11A TNFRSF17 TNFRSF9 TNFSF14 TNFSF15 TNIP2 TNNI2 TNPO1 TNRC6B TNXB TOMM34 TOMM40 TOMM70 TOP1 TOP2A TOP2B TOR1A TP53BP2 TP73 TPGS2 TPI1 TPM1 TPO TPP2 TPRKB TPSAB1 TPX2 TRAF3IP3 TRAF4 TRAK1 TRAPPC2 TRAPPC3 TREX2 TRIB1 TRIB3 TRIM13 TRIM24 TRIM28 TRIM29 TRIM32 TRIM62 TRIP10 TRIP12 TRIP13 TRMT1 TRMT112 TROAP TSC2 TSC22D4 TSEN2 TSEN34 TSKU TSN TSPAN1 TSPAN14 TSPAN15 TSPAN2 TSPAN4 TSPAN5 TSPAN6 TSPO TSPYL5 TSR1 TSSC4 TTC1 TTC31 TTI1 TTLL3 TTLL5 TTN TUBA1A TUBA1B TUBA8 TUBB TUBB4A TUBB4B TUBB6 TUBGCP3 TULP3 TULP4 TUSC3 TUT4 TXLNA TXN TXNRD1 TYMP TYMS U2AF1 U2AF2 U2SURP UAP1 UAP1L1 UBAC1 UBAP2L UBE2A UBE2C UBE2D2 UBE2E1 UBE2H UBE2I UBE2L6 UBE2Q1 UBE2S UBN1 UBTF UCHL1 UCHL5 UEVLD UFD1 UGCG UGDH UGGT2 UIMC1 UMPS UNC5C UPF2 UQCRC1 UQCRH UQCRQ URB2 UROD UROS USP1 USP21 USP22 USP25 USP27X USP3 USP9X UTP11 UTP14A UXS1 VAMP1 VASH1 VBP1 VCAN VCP VCPIP1 VDAC1 VDAC2 VEGFA VEGFC VGLL4 VIL1 VIPAS39 VIPR1 VNN1 VPS11 VPS13A VPS33A VPS4A VPS51 VPS54 VPS8 VRK1 VRK2 VSIG4 WBP1L WDCP WDR1 WDR11 WDR12 WDR45 WDR48 WDR73 WDR76 WDR77 WIPF2 WIZ WNT5A XAB2 XDH XPNPEP1 XPNPEP2 XPO1 XPO4 XPO6 XRCC5 XRCC6 YARS1 YBX1 YIPF1 YIPF6 YLPM1 YOD1 YRDC YTHDF2 YWHAQ ZBED2 ZBP1 ZBTB17 ZBTB33 ZBTB7B ZC3H11A ZC3H13 ZC3H4 ZCCHC14 ZEB2 ZFAND1 ZFAND5 ZFP2 ZFP36L1 ZFP36L2 ZFP37 ZFPM2 ZFYVE26 ZKSCAN1 ZKSCAN4 ZMIZ1 ZMIZ2 ZMPSTE24 ZMYM3 ZNF106 ZNF117 ZNF132 ZNF148 ZNF154 ZNF16 ZNF174 ZNF189 ZNF197 ZNF202 ZNF215 ZNF239 ZNF253 ZNF264 ZNF281 ZNF282 ZNF302 ZNF324 ZNF34 ZNF395 ZNF408 ZNF415 ZNF423 ZNF430 ZNF484 ZNF500 ZNF506 ZNF510 ZNF518A ZNF532 ZNF550 ZNF552 ZNF557 ZNF638 ZNF654 ZNF668 ZNF671 ZNF672 ZNF688 ZNF74 ZNF839 ZNF862 ZNHIT1 ZSCAN16 ZSCAN18 ZSCAN9 ZWINT ZXDC
